Source: Rummagene, which extracts columns of genes from supplementary tables. Genes are given as human symbols even where the study used another organism, and not in the table's order.

Genes (49): ECM1, ACTC1, PSG3, APOL1, MME, PAPPA, PSG5, BNC1, SLPI, SERPINB5, TMC5, HMOX1, IL13RA2, AK5, TSPAN1, CST1, LAMC2, LCN2, TBX15, NRN1, CTSE, SLC6A14, CLDN11, TMPRSS4, RXFP1, TNFRSF11B, GPX2, PLAC8, KCNK2, SEMA3D, ALPK2, RECK, LAMB3, CCBE1, FST, SNAI2, FADS1, CEACAM5, XG, ITGA2, POPDC3, CDH13, TBX18, FGF5, VGLL3, FAM180A, MFAP5, MUC13, SERPINE2
Column: oncotarget-06-19070.nxml--Gene_name
Caption: predictable and 1 experimentally validated (miR-30a-star/SLC7A6) interactions for the negatively correlated miRNA-mRNA pairs (Table **4**)  miRNA-mRNA interactions in PDAC samples (n=27) identified by Spearman correlation analysis of the expression signal identified for those transcripts differentially expressed in pancreatic tumoral vs non-tumoral tissues as detected by the Affymetrix HuGene 1.0 ST and microRNA 2.0 expression arraysENSG00000103064ENSG00000164619ENSG00000146374ENSG00000165813ENSG00000121297ENSG00000173546ENSG00000155666ENSG00000157404ENSG00000099282ENSG00000197142ENSG00000196188ENSG00000204385ENSG00000146072ENSG00000138686ENSG00000050405ENSG00000064652ENSG00000164920ENSG00000162241ENSG00000087074ENSG00000135469ENSG00000198824ENSG00000137193ENSG00000134363ENSG00000011422ENSG00000102302ENSG00000162643

Genes (26): FST, PPP1R15A, TSHZ3, FGD1, RSPO3, BMPER, PLAUR, ACSL5, PIM1, CSPG4, TNFRSF21, KIT, CCDC186, DNAI3, SLC25A45, CHAMP1, LIMA1, CTSE, COQ10A, KDM8, OSR2, SLC44A4, SNX24, SLC7A6, TSPAN15, BBS7
Column: oncotarget-06-19070.nxml--Gene_ID; oncotarget-06-19070.nxml--Gene_Name

Paper: PMC4662476
